Source: Rummagene, which extracts columns of genes from supplementary tables. Genes are given as human symbols even where the study used another organism, and not in the table's order.

Genes (196): PACSIN2, NLN, ACSL3, ALDH1L2, DOCK5, SEC14L1, SEPHS2, ODC1, JAK1, TNIP1, NPL, CREG1, ACTR3, PLEKHM2, PATL1, DNAJC10, AZIN1, ATP6V1C1, PANX1, ADAM9, SDCBP, SLC17A5, GNA13, WDR82, NOTCH2, ETV3, CD83, WDFY1, GPR137B, MYO1E, KDM5B, LHFPL2, ERN1, CKAP4, ELOVL5, NAMPT, ZSWIM4, NBN, SEC24D, RNF19B, HSPD1, SGPL1, CHSY1, FOSL2, LONP1, UGDH, FUT4, CALU, ATP1A1, DOP1B, ATP6V1A, SNX29, NPC1, SLC1A3, FCHSD2, SND1, FNIP2, UBE2J1, SNX9, CCRL2, EIF2AK3, LCP2, PLEKHF2, MTF1, PTPN1, ADORA2B, EAF1, HYOU1, YARS1, GAB2, SEC24A, SLC18B1, CUX1, PIK3AP1, RIPK2, PDIA6, UBTD2, CPD, GNPDA1, GALNT7, BCAT1, ZDHHC18, HSPA13, PXDC1, SLC7A1, ZNF267, B4GALT1, SEC61A1, MTMR2, MEX3C, LIMS1, ZC3H12A, FAM234B, ATP13A3, IFNAR1, GNS, AQP9, CHST11, PLEK, NFE2L1, TNFAIP8, BCL2, SURF4, KCNJ5, ABCE1, MAPK6, CDK6, FMN1, ACSL5, GPNMB, DOCK4, MCFD2, PNRC1, RFTN1, RYBP, SOAT1, HK2, HSPA9, VWA5A, M6PR, GNA12, TAB2, ZNF697, CSGALNACT2, NCOA3, CD84, STT3A, LRRC59, IARS1, RHBDF2, SDC4, ACSL1, ANO6, SUSD6, TBC1D1, PTP4A1, ESYT2, CD109, HSPA5, P2RX7, CDV3, NRAS, TRAF3, NSF, SPPL3, NUMB, USP12, NRROS, SLC43A3, PLBD2, PI4K2A, RDX, EPG5, GTF2H3, TMEM185B, SLC5A3, SWAP70, CANX, NFKB1, JARID2, LYN, TPP1, TP53BP2, PPP1R37, SLC3A2, PLPP3, CYFIP1, ABL2, RPS6KA2, RASGRP3, PLXND1, SEMA7A, SH3KBP1, SLC35E1, PAPSS2, LRCH1, STK38L, RAP2B, ZFYVE16, KIF1B, CTNS, THAP12, NDEL1, TTYH3, OSBPL8, CDS2, ATP6V1B2, TXNRD1, SAMTOR, ERO1A, CCR1, TRIB1, CEMIP2, DRAM1, GYS1, RBM19
Column: 41598_2021_87720_MOESM2_ESM.xlsx-Table_S5-Unnamed_7
Caption: to bulk-RNA sequencing. The demographic data of the study participants are summarized in Table **S1**  Supplementary Information 2

Genes (183): TRIM2, GAS2L2, WDR38, NCALD, IRX3, TTC16, ZEB1, CLXN, PRSS12, CGN, KRT19, ESRP1, TSPAN1, DNAH2, KRT8, TMPRSS4, LRRC46, MISP, CCDC80, MUC16, DTHD1, SPAG6, PIGR, BAIAP3, ARMC3, GSTA2, AK7, DMKN, IL5RA, CCN2, DNAH9, PROM1, MAP3K19, CLDN4, ABLIM1, SLPI, RP1, DNAH11, CFAP221, PLEKHS1, TUSC3, BCL7A, IGFBP5, ENKUR, SLC34A2, STK33, DNAI4, CFAP52, DYNLRB2, AUTS2, TRIM29, SORBS2, ERICH3, ODAD1, CLU, AGR2, STOML3, TJP3, GPAT3, VWA3A, ADGRG1, ALS2CL, AGR3, FXYD3, INHBB, DSG2, ROPN1L, PERP, SDK1, CIMAP3, FOXJ1, VWA3B, PFN2, ALOX15, C6orf132, CFAP43, DNAH3, CHST6, CFAP300, SLC7A2, SELENBP1, CAPSL, SCGB3A1, MAP6, SPMIP6, KRT23, NFIB, MAL2, EFEMP1, FAM216B, MS4A8, SYNE2, SLC44A4, SNTN, KIF21A, INAVA, CFAP57, PRSS23, TC2N, MYO5C, NWD1, SPAG17, HOATZ, ALPL, SH3BGRL2, LCN2, GIPR, CLDN3, CFAP276, ATP2C2, DRC1, TPPP3, CFAP74, RSPH1, TACC2, MUC4, WFDC2, FAM81B, HSD17B13, C12orf75, CIBAR2, CIMIP2B, CCDC33, CMTM4, BICDL2, YAP1, FOXA1, LRRC10B, CYP4B1, SOX2, CFAP65, TMC5, MYH14, NEK10, EHF, ADH1C, CIMIP1, PTPRF, DNAJB13, KIAA2012, CCDC81, CHST9, SCGB1A1, KIAA1217, ANKRD66, LRRIQ1, NME5, RSPH4A, CXCL17, CFAP45, ARFGEF3, TACSTD2, DNAH12, ZMYND10, DNAH10, ELF3, GSTA1, HYDIN, FZD6, CFAP90, EPB41L4B, SHANK2, TNFRSF19, CDHR3, PLXNB1, CLIC6, SERPINB3, DNAH5, LDLRAD1, TEKT2, CHL1, SLC27A2, ODAD2, KRT7, TSPAN19, LRIG3, DNAI1, RRAD, NCKAP1, ABCA13, PLPP2, EPCAM, TEKT1
Column: 41598_2021_87720_MOESM2_ESM.xlsx-Table_S5-Unnamed_8
Caption: to bulk-RNA sequencing. The demographic data of the study participants are summarized in Table **S1**  Supplementary Information 2

Genes (110): RPL31, RPL24, RPL26, RPS18, RPS15A, SERP1, RACK1, EEF1B2, RPL41, CHLSN, RPLP1, RPL12, RPL7, TMA7, RPL32, RPS3, RPL18, SWI5, RPL29, RPLP2, SRGN, RPL11, RPL28, RPL10, TOMM7, RPS27A, RPL4, RPL35A, RPS15, RPL30, NACA, RPS14, RPS20, SSR4, LAGE3, RPS5, RPL7A, PFDN5, RPS7, RPL38, RPL15, H1-10, UBA52, FAU, RPL10A, RPS17, RPS25, CCDC59, TPT1, COMMD6, RPL19, TRMT112, RPL14, JTB, RPL27A, RPS11, RPL36A, RPS16, RPS3A, EEF1D, RPL22, ATP5MC2, SLC25A6, ALKBH7, RPS28, GPX4, RPL36AL, RPS6, EEF1G, RPS12, RPSA, RPS21, C12orf57, RPL23, RPL27, RPS24, RPL18A, ZNF581, SMDT1, RPL21, RPL5, RPS23, RPL13A, FBL, RPL13, RPL3, NDUFB11, RPL8, RPS8, RPL34, RPL23A, OST4, RPL36, PRDX5, RPS10, RPL37, RPLP0, GPX1, RPS27, RPS29, RPS9, RPL37A, EIF1, RPL17, RPS2, RPS13, BTF3, RPL35, NOP53, RPL39
Column: 41598_2021_87720_MOESM2_ESM.xlsx-Table_S5-Unnamed_9
Caption: to bulk-RNA sequencing. The demographic data of the study participants are summarized in Table **S1**  Supplementary Information 2

Genes (41): ACER2, DAGLA, ARHGEF3, RAPGEF1, SELENON, PTGFRN, MYOF, SFMBT2, XPC, ATP9B, FGD6, SESN1, SLC9A1, NEK6, BHLHE41, EGR2, LMTK2, APOBEC3C, AP5B1, GALNT12, SLC44A2, PLXNA2, ILRUN, GCLC, PPARGC1B, CDC50A, PLXNB2, MFHAS1, UNC13B, IRF2BPL, RRM2B, ITPKB, FGD4, SLC31A1, SLC38A12, PBX3, ASAP1, SLC6A12, NACC2, CLCN4, B3GLCT
Column: 41598_2021_87720_MOESM2_ESM.xlsx-Table_S5-Unnamed_10
Caption: to bulk-RNA sequencing. The demographic data of the study participants are summarized in Table **S1**  Supplementary Information 2

Genes (31): ACKR3, PDGFD, LPAR3, SULT1B1, ENPP5, ACSM3, ADAMTS15, RECK, AR, L3MBTL3, WNT5B, NET1, KCNAB1, LAMB1, OVCH1, EPB41L5, FGF10, CADPS2, ITIH5, SNAI2, RND3, GPR85, FAM110B, NALCN, RASGRP4, ARHGAP24, KLC2, PECR, AOC3, C8B, IGF1
Column: 41598_2021_87720_MOESM2_ESM.xlsx-Table_S5-Unnamed_11
Caption: to bulk-RNA sequencing. The demographic data of the study participants are summarized in Table **S1**  Supplementary Information 2

Genes (13): MT-ND1, MT-ND5, MT-CO1, MT-ATP6, MT-ND2, MT-ATP8, MT-ND4, MT-ND6, MT-CYB, MT-ND3, MT-CO3, MT-ND4L, MT-CO2
Column: 41598_2021_87720_MOESM2_ESM.xlsx-Table_S5-Unnamed_12; 41598_2021_87720_MOESM2_ESM.xlsx-Table_S7-Unnamed_32
Caption: to bulk-RNA sequencing. The demographic data of the study participants are summarized in Table **S1**  Supplementary Information 2

Genes (20): KIF5B, GPR107, MTOR, TRIP12, APPBP2, XPO7, CAPRIN1, TRIM44, STK4, PTPN11, RNF20, FAM120A, GIGYF2, AQR, PAFAH1B1, PDS5A, SCYL2, WAPL, USP22, SLMAP
Column: 41598_2021_87720_MOESM2_ESM.xlsx-Table_S7-The_top_20_genes_with_the_highest_membership_for_each_of_the_modules_based_on_weighted_gene_co-expression_network_analysis_WGCNA
Caption: to bulk-RNA sequencing. The demographic data of the study participants are summarized in Table **S1**  Supplementary Information 2

Genes (20): UFC1, S100A11, OAZ1, MTCH1, PPP1CA, CLIC1, NEDD8, NDUFB8, PSMD13, ARPC4, SAP18, PSMB4, SDF2, BABAM1, FAM32A, DYNLRB1, ITPA, ARPC1B, EIF6, PFN1
Column: 41598_2021_87720_MOESM2_ESM.xlsx-Table_S7-Unnamed_4
Caption: to bulk-RNA sequencing. The demographic data of the study participants are summarized in Table **S1**  Supplementary Information 2

Genes (20): HECTD3, CASP8, TMC6, DDX42, PROS1, CASP10, SLCO2B1, RFX5, FLOT2, DCAF5, RNF44, USP33, ALOX5, ACER3, TIRAP, STAT6, GIT1, ZMYND8, RIPK1, DCAF8
Column: 41598_2021_87720_MOESM2_ESM.xlsx-Table_S7-Unnamed_8
Caption: to bulk-RNA sequencing. The demographic data of the study participants are summarized in Table **S1**  Supplementary Information 2

Genes (20): MZF1, ELMOD3, SLTM, SLC11A1, TTC13, FYRD1, MCM7, SGSM2, AP1G2, MAN2C1, SLC26A6, ATG16L2, ARRDC1, HDAC10, ACAP3, PRPF38B, INO80E, ARHGEF1, FAM219B, TIA1
Column: 41598_2021_87720_MOESM2_ESM.xlsx-Table_S7-Unnamed_12
Caption: to bulk-RNA sequencing. The demographic data of the study participants are summarized in Table **S1**  Supplementary Information 2

Genes (20): SNAP29, PGAM1, XRCC6, YKT6, HNRNPF, MRFAP1, RAB5C, ARF1, PPP2CA, RAB7A, UBE2Z, WBP11, MAPRE1, TOLLIP, RAB35, EIF4H, WDR1, RAB1A, CCT6A, RPN1
Column: 41598_2021_87720_MOESM2_ESM.xlsx-Table_S7-Unnamed_16
Caption: to bulk-RNA sequencing. The demographic data of the study participants are summarized in Table **S1**  Supplementary Information 2

Genes (19): CAPSL, MAP3K19, ALOX15, DRC1, ABCA13, CYP4B1, CFAP65, TEKT1, TACC2, CFAP52, PLPP2, SLC44A4, SNTN, MS4A8, CDHR3, DNAH9, ENKUR, CHST6, LDLRAD1
Column: 41598_2021_87720_MOESM2_ESM.xlsx-Table_S7-Unnamed_20
Caption: to bulk-RNA sequencing. The demographic data of the study participants are summarized in Table **S1**  Supplementary Information 2

Genes (20): CDC50A, SORT1, ATP9B, ITPKB, ASCC3, SLC31A1, ARHGEF3, DAGLA, AHCYL1, MYOF, UNC13B, AP5B1, ILRUN, IPO7, NEK6, LASP1, NCEH1, NACC2, MFHAS1, PBX3
Column: 41598_2021_87720_MOESM2_ESM.xlsx-Table_S7-Unnamed_24
Caption: to bulk-RNA sequencing. The demographic data of the study participants are summarized in Table **S1**  Supplementary Information 2

Genes (17): ADAMTS15, ITIH5, FAM110B, KCNAB1, RND3, EPB41L5, AOC3, FGF10, C8B, ACSM3, LPAR3, WNT5B, GPR85, OVCH1, LAMB1, SNAI2, NET1
Column: 41598_2021_87720_MOESM2_ESM.xlsx-Table_S7-Unnamed_28
Caption: to bulk-RNA sequencing. The demographic data of the study participants are summarized in Table **S1**  Supplementary Information 2

Genes (1075): FCGR3A, DNAJB4, FIG4, TGFBR2, HLA-DQB2, CXCR2, NECAP2, GALNS, WDR74, LGALSL, ATIC, PSEN2, BBS5, SNX6, LMTK1, PRNP, ACADS, RIPOR2, TAMALIN, ATAD2, CDC42SE1, RECQL4, TST, EPHX1, CTSC, CYB5A, CHID1, CFP, TTC8, IFITM2, XBP1, BCL10, ATP5F1A, CCDC88C, ABI3, HLA-DOA, TREM1, DCAF11, CEP72, CD74, PRXL2A, SCPEP1, SCGB1A1, FYN, YPEL2, SLC7A11, MCM4, MUC4, SLCO4C1, ATG7, RIMOC1, RIN3, ANKS1A, SETDB2, NFIL3, ST7, CD40, ZWINT, PCYOX1, E2F1, SFPQ, FAABTP, STX3, MT-ND5, ALAS1, ZNF138, STX12, PCSK9, NT5DC1, SYTL1, TGIF1, GGTA1, AP1S1, CENPE, IFI27, SELENON, MELK, CEBPB, PSME4, GMEB1, TTC7B, TBC1D8B, TACR2, DGKA, BSG, TMEM37, MBLAC2, DDX21, E2F2, TSPAN3, PHTF2, CCNB2, NIPA1, CPT2, FUCA1, CAMSAP3, MAP1LC3C, SERPING1, CAPN11, DOCK1, UBD, MDK, ANKRD12, MATK, SLC43A3, CHDH, RABGAP1, DNAJB11, HRH1, ALDH4A1, ACAT1, MAN2B2, CDCA3, TSPAN15, BHLHE41, LTBP3, DAPK1, ACY1, SOD1, HPS5, HLA-DRA, CPLANE1, TSKU, GNG12, DSTYK, ARL5B, TTK, BAK1, FBXO33, DCP1B, TNFSF13, BANP, PRR11, GADD45B, HLA-DPA1, LRG1, USP16, ELF3, NUCB1, TBC1D10A, ADAM19, ZNF486, CTSF, RSPO3, MYNN, RMDN3, FUS, GDE1, RNF227, SIRAL2, ULK2, VPS8, MTHFD1, PLPP1, MCOLN2, KCTD17, ASRGL1, FAM111B, BAZ1A, CFLAR, TRPC4AP, CCL13, AKR1C3, MAP3K1, NMT1, SRRM1, NCKAP5L, AXL, NSUN7, ACAP1, SETD7, CEACAM1, HAUS2, FAM76B, RNF24, IKZF5, IFRD1, RAB11FIP5, TRIM13, RBP1, YBX3, EPB41L1, ACVR2A, HSH2D, EPB41L2, NUDT18, PLA2G6, USP46, MT-CO2, AP2A2, RAB34, FMNL2, MSRA, TRIB3, CLEC3B, CBFB, NAA50, NFKBID, CXCL8, LIMK1, BBS2, ADORA1, SETD3, CHI3L1, TNFRSF10D, GLO1, POFUT3, MVB12B, MGAT3, ALDH3A2, NCAPH, ICMT, TMED3, GSKIP, ENPP3, SOCS3, CD93, GRK4, USP40, CADPS2, S100P, DPP9, DNASE2B, DST, FAT3, H3-7, CEP135, IDH1, H2AC19, GNA11, ZNF263, SEPTIN8, ZFYVE21, ELOVL3, WWC2, TAGAP, ARHGEF5, DOCK5, PIP5K1C, ZNF792, SELENOP, SEPTIN9, CTDSPL, FNDC10, G0S2, UBE2R2, AURKA, DNAJC5B, RBP4, CORO1B, ZBTB42, IGF1, PPP2R2D, FMR1, RRM2, TRPV2, IDO1, H2AX, DUSP4, ANKRD49, CNRIP1, H3-3B, CABIN1, GCNT1, DGLUCY, APEH, CDC5L, ZNF512B, SLC25A20, ASNS, SHTN1, GCHFR, ADISSP, PYGL, TIMP3, HAL, ARHGEF18, BTD, ARAP3, EIF2AK3, ATF3, GPR155, ACSF2, LDHD, EHHADH, TES, CCNE1, OSCAR, TCAF1, SLC40A1, FOXM1, C12orf57, PSRC1, MDM4, MAD2L1, NTRK3, TBKBP1, OTUD1, WDR54, PC, RHOBTB2, CHP1, MYBPC3, OSM, SLC37A4, SYNC, IQSEC3, MT-ND4, SHCBP1, PLEKHG2, ETHE1, MAP4K4, F13A1, PDHX, TRIOBP, SIK2, AP1B1, SLC19A3, ATP2C1, MCM6, STAC3, SLC25A37, MT-CO1, CYSLTR2, MAF, PCGF6, SMC2, DCSTAMP, NHS, VGLL4, ETS1, SLC19A1, IARS2, MXD4, HINT2, TMEM229B, EMD, KLHL3, SETD4, BBS9, SLC38A2, APOL1, RGMB, GSTM3, AK3, RGS18, ADGRE1, KMT5B, DHCR24, ESR1, QDPR, UPF3B, JARID2, SDC3, GUSB, ZNF182, CD1C, FOCAD, GLB1, TRAPPC12, TMTC1, FKBPL, HTT, AKR1C2, MED28, SNX21, FCN1, C2, PHC2, PCCA, ZFP64, BLCAP, ZNF609, URGCP, ITSN1, TSPYL5, SLC7A1, TCEAL8, GIMAP1-GIMAP5, MLPH, TEX14, KIF16B, GIMAP6, ADCY4, SYTL4, LAMP2, HSD17B14, AKR1B1, CENPN, TMEM86A, SLC15A4, ATP10D, RNF114, GAS2L1, TTC23, ABCA2, PRPF39, TRMT11, VTN, BPNT1, SLCO2B1, CEP55, APOC1, BLTP2, TMEM71, FGD5, TP53I3, LIPA, TBC1D4, WTAP, TMEM245, CCDC106, LRRC20, HYAL2, MAFK, SH3PXD2A, ABL1, NDFIP2, ANGPT2, SLC7A8, TCEAL3, IQGAP3, SLC31A1, SLC22A4, SLC47A1, C1QC, PGM5, ATP2A3, TMEM65, EIF3J, PPP2R5D, LDLRAP1, BCAS4, PNPO, MVK, FAM120C, CHEK1, CPED1, PRKACB, MLLT3, IGFBP7, GRB10, ALPK1, NHSL3, SH2D4B, NUPR1, RABL2A, AACS, DDX51, MCM5, CMKLR1, KIF1C, RMI2, SIAH2, TMCO4, TWSG1, MAT2A, NOP58, CORO2A, RBBP9, AOC3, MMP15, RAP1GDS1, HOXB7, YTHDC1, ZNF749, MPZL2, ZCCHC24, ESCO2, ZCCHC9, PELI2, PRPF38A, SLPI, SYNJ2, PHTF1, ABHD10, DUSP2, CTSZ, H2BC12, MARCKSL1, ZNF75A, CLEC2D, GALNT12, KANSL1L, TNIK, LZTS2, PFKFB2, PDSS2, SLC46A1, HMOX1, STK38L, ZNF30, AQP9, KIF18B, VMP1, ME1, MOSMO, PTK2, RAP2C, CARS1, CROT, ZNF768, ZNF333, PPP4R3A, DLG5, PLCG1, ADCK2, PLBD1, TREM2, PHLDA1, FBXO10, SERPINA1, C1QA, TAF7, CCNF, COQ2, ALDH7A1, EFCAB11, ZC4H2, CDK5, HNRNPDL, BRCC3, EPS15, RAP2A, SLC12A7, NHLRC1, LINGO3, RGS2, SULT1B1, SP140, PRORP, CBR1, PM20D2, NENF, FARP1, BIVM, SNX7, GAA, CXCR4, RRP1, ZBTB7C, MAP7, BTBD8, PARP3, ZRANB2, NRF1, LLGL1, BTG1, CAPS, ARMCX2, SLC12A4, CENPL, PDK2, GATA3, LGALS3BP, IRAK1, SMIM14, CKAP5, MVP, INF2, SCRN3, MARCO, JADE1, MT-ND2, RTN1, STK17B, VWF, ASF1B, MSR1, ANK2, APOBEC3C, GBP4, G6PD, PODXL, RYBP, BCL11A, RFC3, BCL2, VANGL1, LPIN1, GPD1, ACO1, AFDN, C1orf54, FOSL2, MINK1, MT-ND4L, POMGNT2, GIPC1, B3GALNT1, PGD, CORO6, CCL18, NUDT16, CRYL1, MMP12, PLP2, TRAF1, SPATS2, ITPK1, OVCH1, DENND2B, CPE, AWAT2, ACE, SLC49A4, CKAP2, PPT2, SFMBT1, LANCL1, HDAC9, DNAJC21, UBA3, SLC4A1AP, ECI2, ZNF765, FAHD2A, TRPV4, SLC26A11, MPHOSPH9, BBS12, PLEKHB1, EPAS1, NBAS, EIF4E3, LSAMP, CC2D2A, TANGO2, IGSF8, DDX20, B4GAT1, CDK1, ACYP2, LYNX1, TMEM185A, CD151, ICAM3, GIMAP8, GNGT2, PPFIBP2, PIPOX, MPND, CDC20, ADORA3, FBXO8, DHX32, HLA-DQA1, LUC7L3, TMEM117, PEBP1, SEC22C, NR4A3, CCDC17, NOMO1, ZNF280B, PCYT2, TTC28, CLEC5A, TNFSF14, VENTX, SPTBN1, DDX39A, BDH2, BMPR1A, LIPC, KCNJ15, COG8, TM6SF1, ZNF85, SELL, ETS2, GAL3ST4, MOSPD3, ISOC2, DYRK1A, PARP9, AKAP17A, UNG, HACD3, HPGDS, MARCHF1, RFX7, GIMAP4, TMEM154, ACSM5, YJEFN3, GIMAP1, PKIA, GSTM4, RRBP1, TRAF3IP3, OSBPL10, PLEKHH3, FN3K, TRMT13, SNX24, ELAC2, IER2, ACSS2, CYB5R1, HLA-DMB, PSAT1, CA2, CPM, DCAF6, CCM2, TBC1D23, TBC1D16, HVCN1, PPP1R12A, C8B, EMP1, CNDP2, GPR34, KLF3, BACE2, BUB1B, ITGB3, PPIC, MALT1, AGAP9, ALDH1A1, CD274, TRIM32, TUBD1, CHD3, THAP4, GTF2I, MME, GPR153, PBX3, TK2, SLC7A5, ELP6, RFLNB, JADE2, ATF4, MT-CYB, EIF2AK4, CHST12, POGLUT3, MT-ND1, SHMT1, TOP2A, KIF2C, ITGB5, CHRNA3, IQSEC2, AKAP8, PTGFRN, TUBG1, ACACA, EPDR1, PLEKHG4, PLOD1, PAOX, F5, ARMC6, ITGA1, IRAK2, CCDC9, ELL, HK1, RWDD2A, KAT2B, JRKL, PRMT9, ECE1, P2RY12, CCL22, MYOF, VPS53, CENPM, IL12RB1, FN1, INPP5A, SLC38A12, SCP2, TCTN1, TK1, CDT1, STK17A, PBXIP1, C4orf46, RAF1, CES1, TPGS2, CD163, NREP, RDH13, ANGPT4, EIF1, LGALS9, MAPKAPK3, MIEF2, CFAP97, CDCA5, PNPLA3, KIF3C, ZNF211, DIPK2A, MT-CO3, VCAN, CCNA2, TFDP2, ARHGEF7, CXCL9, PDGFC, SUFU, FANCI, TLR7, CD81, RNF8, HLA-DPB1, DDIT4, JAG1, PTPN7, HMOX2, MCM2, MTA3, BUB1, RFX2, PCK2, IVD, GSN, GPR132, CDIPT, SATB1, MRTFA, ZMYM3, ENPP5, NCAPG, CDKN2C, BTK, UHRF1, HMMR, PBLD, CDC14B, RASSF8, P2RY14, LILRB5, PRKAG2, XK, SAMD4A, LY86, TMEM14A, LIMS2, LDHB, MMD, HFE, KRT19, NAGLU, KRT79, NLRP3, BCL6, KALRN, KIF4A, ADAMTS15, APBA1, ATP1B1, TESK2, DTNB, PTBP2, PAQR5, PRKCB, AKR1A1, NDST1, RBFOX2, POU2F2, COMT, TPX2, RNMT, TIRAP, IGFBP2, MKI67, CD99L2, RAD50, CASD1, POLB, ANGEL1, PCOLCE2, SGPP1, IQSEC1, ADORA2A, PARPBP, MACC1, NUDT19, DHX34, EPB41L4A, SSBP3, SYNJ2BP-COX16, HOXB6, GPX3, BCAR1, CD276, CCDC171, HLA-DRB1, PNMA8B, PLPPR2, FKBP9, ANGPTL1, TMEM43, HLA-DMA, BASP1, CEP170B, SNRPN, SHISA4, SCARF1, SLAMF8, PIGR, PCYT1A, SECTM1, CYP2U1, HNRNPH3, C1QB, DTNA, FOLR1, RNF145, NIPSNAP1, IL17RB, ACOT4, LY75, ZNF550, ACSS1, KDM6B, SNRNP25, PGS1, CD59, PLCL2, NDUFAF5, NCKAP1L, SLC4A8, PTPRO, PDCD1LG2, SLC37A1, TCN2, PARP6, NHSL2, PROS1, BIN1, DNAH17, XPO1, LSR, CABLES1, RBM39, C1orf216, ACRBP, FAM241B, MAPRE3, EREG, TFRC, PROCR, APMAP, IL1R2, FAM234A, PLA2G15, RAB3D, TMCO6, CHTOP, TLN2, MFNG, GPBP1, ANOS1, DCAF7, MCCC1, DISP1, GLUL, PECR, MTMR1, CD101, ST6GALNAC4, ZBED8L, PTGS2, ACP5, FOSB, IDH2, ZKSCAN5, MEN1, SPTAN1, MT-ATP8, KDM4A, CCDC6, SEPTIN4, CCDC50, PPP1R13B, MXD1, MT-ATP6, SUSD1, HMCES, HPS6, ZNF790, CCL23, EGR3, TSPAN1, LRRC40, ADGRG3, BPIFB1, ZNF589, RCOR3, CPSF3, GSK3A, ARRB1, EDEM2, WFS1, CSPP1, PARP1, EGR1, MMP25, SLC2A9, CSRP1, TCF19, ZNF367, MT-ND3, LILRA2, FFAR2, SCGB3A1, PELI1, CLK1, CXCL1, PSTPIP1, VEGFA, UNC13D, MAN1C1, MCM3, MYO7B, ZNF860, VWA8, FOLR2, ANLN, CYTIP, KIFC1, COX20, POLA1, FOXO3B, CAPN1, GALNT11, TYMS, TGM2, HK3, TMEM121B, ERCC2, SARS2, B3GALT4, RABGGTA, SOX13, PI3, GEMIN5, KIF3B, RAD51B, RASSF4, MYO1C, C4A, PLD3, LIMA1, TLR8, FCHO2, KDM7A, PLTP, SCIMP, ELOB, GPBAR1, TRIM69, MT-ND6, TSPYL2, PTPRM, DDIT3, MYBL2, ACOT7, DTX4, CD4, ERRFI1, TPRG1, TRIM14, SUCNR1, FCGR1A
Column: 41598_2021_87720_MOESM2_ESM.xlsx-Table_S8-Unnamed_4
Caption: to bulk-RNA sequencing. The demographic data of the study participants are summarized in Table **S1**  Supplementary Information 2

Paper: PMC8050093 (part 3 of 3)
